Paper: PMC7576716
Gene lists read by software from the paper's tables and supplementary files (Rummagene). Names were converted to human gene symbols, whatever the organism studied; row order is not kept.

Column: 12915_2020_884_MOESM1_ESM.docx-1-Gene
Caption: without a significant loss of desmin positivity, a marker of myogenic potential (Additional file **1**)  Additional file 1: Table S1. Individual donor characteristics. Table S2. Primer sequence table. Figure S1. CD56 enrichment improves desmin positivity and morphological appearance of tissue engineered constructs. Figure S2. Characterisation of CD56- populations. Table S3. Table of donor sorting efficiencies and yields. Figure S3. Col IV and Laminin localisation in engineered skeletal muscles. Figure S4. Expression of Runx2 and Pparg across recovery
Genes (5): POLR2B RUNX2 PAX7 MYOG PPARG
